Paper: PMC11632443
Source: Rummagene, which extracts columns of genes from supplementary tables. Genes are given as human symbols even where the study used another organism, and not in the table's order.

Column: tlcr-13-11-3152-supplementary.pdf-1-Gene
Genes (73): COL1A1, FOS, MB, BNIP3, PPIF, GPR37L1, IL18RAP, NQO1, PCNA, CAT, AXL, KLF4, ADA, LRRK2, PTPRN, SOD3, EDN1, BTK, STAR, AQP1, DUSP1, NCF1, JUN, DHFR, LCN2, PYCR1, MMP9, KLF2, SIRPA, S100A7, RHOB, TXN, BMP7, HYAL2, TRPC6, HYAL1, AKR1C3, HBA1, EGFR, IL6, HBB, APOA4, HGF, HSPD1, PLK3, PAX2, CBX8, ETS1, CD36, CDK1, TRPA1, SCGB1A1, MPO, LDHA, KCNA5, EZH2, FBLN5, SDC1, KDM6B, NET1, HBA2, GPR37, SPHK1, CYP2E1, SESN1, ECT2, TRAP1, TXNIP, MT-ND6, TRPM2, SESN3, SLC8A1, NR4A3
